Paper: PMC12824682
Source: Rummagene, which extracts columns of genes from supplementary tables. Genes are given as human symbols even where the study used another organism, and not in the table's order.

Column: BLOOD_BLD-2025-028954-mmc2.xlsx-Table_S2-Unnamed_1
Genes (15): DNMT3A, CDK6, SPINK2, SOX4, MLLT3, MECOM, BEX3, DNMT3B, ADGRG1, CRHBP, CEBPA, ACTB, PPP1R12C, CXCR4, RUNX1

Column: BLOOD_BLD-2025-028954-mmc2.xlsx-Table_S7-Supplementary_Table_S7_-_Consensus_MECOM-regulated_gene_list
Genes (121): TMEM87B, GRB2, GFI1B, IL17RA, SIGLEC12, GIMAP8, INPP5D, RFLNB, FTO, MAPKAPK3, PLEKHG3, RPA2, TSPAN18, RUNX1, FKBP4, PLCB4, HMGA1, NPR3, MOB3A, ANXA11, SELPLG, P2RY14, CD34, GNAI1, ARRB2, NUP210, NCOA3, BAZ2B, PREP, IL18RAP, CD74, ADGRE2, TBC1D8, FLI1, CLEC4D, ITGAL, DHTKD1, STEAP4, LSP1, GRAMD4, TFRC, RECK, DUSP10, TLR6, MEF2C, TRPS1, DIAPH3, NQO2, CEBPA, CCND3, CTSC, RBMS1, DDIT4, VCL, SYNJ2, IRF1, CTNND1, NCR2, NFATC2, DUSP6, CYRIA, RFX2, RNF24, ITGA9, RAB31, PLEC, MYO1F, METTL9, ACTN4, CENPU, DENND3, GNB5, ZFP36L2, ATXN10, TTF2, C3orf80, HTT, IL7R, PYGL, TRPM2, RRM1, SATB1, CD44, CORO1C, TBC1D15, ARL6IP5, AUNIP, CLEC5A, MYC, RBBP8, CRYL1, KIAA0513, RSAD2, PTPRE, SLC2A5, CYTH4, B3GNT5, LGALS9, AGTPBP1, IPCEF1, FOXN3, CD82, RFC3, NDST3, VNN1, ELMO1, INTS8, RRM2, DBF4, ARHGAP25, ARHGEF3, RAB27B, AMPD3, SLC38A12, ZNF521, SLX4IP, CDK6, TPM4, RNF144A, MIS18BP1, UBASH3B

Column: BLOOD_BLD-2025-028954-mmc2.xlsx-Table_S10-Unnamed_8
Genes (59): RTL8A, NRAS, BARD1, GSDMC, TLR3, CIZ1, FLT3, BRWD3, NISCH, HMCN2, DNAH11, NF1, NWD2, ARHGAP42, CSF1R, CEP162, FAM3A, NLN, GRIA1, APEH, EGFR, DNAH7, CREBBP, DENND6A, KRAS, HELZ, TRHDE, INO80E, LCE3D, SETD2, PAPOLG, PTPN11, ASAP2, TMTC1, PI4KA, ALMS1, GALNT15, PHIP, FNDC1, NPIPB11, RBP3, SLITRK3, C20orf203, SPATA1, SPI1, ZKSCAN1, CDADC1, CFB, ZFAND5, ZNF418, EIF2AK1, AFAP1L1, FMNL3, CDON, PLEKHG1, TMTC2, RNF19A, PDK3, TMEM132B
